Gene lists read by software from the paper's tables and supplementary files (Rummagene). Names were converted to human gene symbols, whatever the organism studied; row order is not kept.

Genes (405): AGTR1, AGTR2, AMFR, ANAPC11, ANKIB1, ARIH1, ARIH2, ATXN3, ATXN3L, BAP1, BARD1, BAZ1A, BAZ1B, BDKRB1, BDKRB2, BFAR, BIRC2, BIRC3, BIRC7, BLID, BMI1, BRAP, BRCA1, BRCC3, CAND1, CAND2, CBL, CBLB, CBLL1, CBLL2, CGRRF1, CHD3, CHD4, CHD5, CHFR, CNOT4, COP1, COPS5, COPS6, CUL1, CUL2, CUL3, CUL4A, CUL4B, CUL5, CUL7, CYLD, DCST1, DPF1, DPF2, DTX1, DTX2, DTX3, DTX3L, DTX4, DZIP3, EIF3F, EIF3H, FBXL3, FBXL4, FBXL5, FBXL7, FBXO10, FBXO11, FBXO21, FBXO24, FBXO25, FBXO3, FBXO4, FBXO7, FBXO8, FBXO9, FBXW11, FBXW4, G2E3, GSE1, HLTF, IRF9, JOSD1, JOSD2, KAT6A, KMT2C, LMO7, LNX1, LNX2, LONRF1, LONRF2, LONRF3, LRSAM1, LTN1, MAP3K1, MARCHF1, MARCHF4, MARCHF6, MARCHF7, MARCHF9, MDM2, MDM4, MEX3B, MEX3C, MEX3D, MGRN1, MIB1, MIB2, MICAL1, MID1, MID2, MKRN1, MKRN2, MKRN3, MNAT1, MPND, MSL2, MUL1, MYCBP2, MYLIP, MYSM1, NDFIP1, NDFIP2, NEURL1, NFX1, NFXL1, NHLRC1, NSD2, NSD3, NSMCE1, OBI1, OTUB1, OTUB2, OTUD1, OTUD4, OTUD5, OTUD6A, OTUD6B, OTUD7A, OTUD7B, PAN2, PARP11, PCGF1, PCGF2, PCGF3, PCGF5, PCGF6, PDZRN3, PDZRN4, PEX10, PEX12, PEX2, PHF21A, PHF7, PJA1, PJA2, PML, PRPF19, PRPF8, PSMD14, PSMD7, RAD18, RAG1, RAPSN, RBBP6, RBCK1, RBX1, RC3H1, RC3H2, RCHY1, RFFL, RFPL1, RFPL2, RFPL3, RFPL4B, RFWD3, RING1, RLIM, RNF10, RNF103, RNF11, RNF111, RNF112, RNF113A, RNF113B, RNF114, RNF115, RNF121, RNF122, RNF123, RNF125, RNF126, RNF128, RNF13, RNF130, RNF133, RNF135, RNF138, RNF139, RNF14, RNF141, RNF144A, RNF145, RNF146, RNF148, RNF149, RNF150, RNF151, RNF152, RNF157, RNF166, RNF167, RNF168, RNF169, RNF17, RNF170, RNF175, RNF180, RNF181, RNF182, RNF183, RNF185, RNF186, RNF187, RNF19A, RNF2, RNF20, RNF207, RNF212, RNF213, RNF214, RNF215, RNF217, RNF220, RNF24, RNF25, RNF26, RNF32, RNF34, RNF38, RNF39, RNF4, RNF40, RNF41, RNF43, RNF44, RNF5, RNF6, RNF7, RNF8, RNFT1, RSPRY1, RUFY1, SH3RF1, SH3RF2, SHPRH, SIAH1, SIAH2, SMURF2, STAMBP, STAMBPL1, STUB1, SUGT1, SYVN1, TAF1D, TNFAIP3, TOPORS, TRAF2, TRAF3, TRAF4, TRAF5, TRAF6, TRAF7, TRAIP, TRIM10, TRIM11, TRIM13, TRIM17, TRIM2, TRIM21, TRIM22, TRIM23, TRIM24, TRIM25, TRIM26, TRIM27, TRIM28, TRIM3, TRIM31, TRIM32, TRIM33, TRIM35, TRIM36, TRIM37, TRIM38, TRIM39, TRIM4, TRIM40, TRIM41, TRIM42, TRIM43, TRIM45, TRIM46, TRIM47, TRIM48, TRIM49, TRIM5, TRIM50, TRIM52, TRIM54, TRIM55, TRIM56, TRIM58, TRIM59, TRIM6, TRIM60, TRIM61, TRIM62, TRIM63, TRIM65, TRIM68, TRIM69, TRIM7, TRIM72, TRIM8, TRIM9, TRIML1, TSPAN17, TTC3, UBE2L3, UBE4A, UBE4B, UBOX5, UBR2, UBR3, UBR5, UCHL1, UCHL3, UCHL5, UHRF1, UHRF2, UNKL, USP1, USP10, USP11, USP12, USP13, USP14, USP15, USP16, USP17L2, USP18, USP19, USP2, USP20, USP21, USP22, USP24, USP25, USP26, USP28, USP29, USP3, USP30, USP31, USP32, USP33, USP34, USP35, USP36, USP37, USP38, USP39, USP4, USP40, USP42, USP43, USP44, USP45, USP46, USP47, USP48, USP49, USP5, USP50, USP51, USP54, USP6, USP7, USP8, USP9X, USP9Y, USPL1, VCPIP1, VPS11, VPS41, VPS8, WDSUB1, WWP1, WWP2, XIAP, YOD1, ZNF598, ZNRF1, ZNRF2, ZNRF3, ZNRF4, ZRANB1, ZSWIM2
Column: oncotarget-06-617-s002.xlsx-Sheet1-Unnamed_0
Caption: in γH2AX fluorescence intensity. For primary results of the high-content siRNA screen, please see **Tab. S1**

Paper: PMC4359243
